Paper: PMC9200061
Gene lists read by software from the paper's tables and supplementary files (Rummagene). Names were converted to human gene symbols, whatever the organism studied; row order is not kept.

Column: DataSheet3.xlsx-Fig1A-Unnamed_0
Caption: Click here for additional data file
Genes (11): ANGPTL4, BNIP3, CA9, LOXL2, P4HA1, P4HA2, PDK1, PGK1, PLOD1, RNF146, SLC2A1
